Gene lists read by software from the paper's tables and supplementary files (Rummagene). Names were converted to human gene symbols, whatever the organism studied; row order is not kept.

Genes (34): NRP2, DSCAM, GNA11, DOK5, ECE1, POU3F2, GDNF, DOK4, GGA2, NRTN, KEL, CTSE, SEMA3C, CALCA, DOK6, RET, DNAJC5, EDN3, EDN2, EDNRB, EDNRA, PHOX2B, GFRA2, GGA1, PAX3, ERBB3, LIMK1, SOX10, BACE2, ERBB4, GFRA4, NRG1, EDN1, GFRA1
Column: Data_Sheet_1.docx-10-Gene_1
Caption: based on the means of triplicate wells. The sequences of primers are shown in **Supplementary Table 1**  Click here for additional data file

Genes (29): DOK5, EDN3, ERBB4, POU3F2, GDNF, EDN1, EDN2, SEMA3C, DOK4, EDNRB, GNA11, NRTN, BACE2, CALCA, PAX3, SEMA3D, NRP2, ECE1, DSCAM, NRG1, PHOX2B, RET, GGA2, DOK6, SOX10, GFRA2, CTSE, ERBB3, GFRA1
Column: Data_Sheet_1.docx-10-Gene_2
Caption: based on the means of triplicate wells. The sequences of primers are shown in **Supplementary Table 1**  Click here for additional data file

Paper: PMC8201997
